Gene lists read by software from the paper's tables and supplementary files (Rummagene). Names were converted to human gene symbols, whatever the organism studied; row order is not kept.

Genes (984): NLRP2B, GFAP, FOXA1, HLA-DQA2, CLN8, HSPB3, SAA1, RXFP4, NUP43, ATP6V1H, CDK2, DCX, ARPC3, ITGB8, SURF4, ARID3A, PLA2G2E, NTN1, NRGN, TRAT1, ABCC9, BIRC3, NDUFA6, ZNF516, CACNA1C, H3C8, SOS1, SRGAP2C, ZIC3, SUPT20H, NDUFV1, CILK1, PDE2A, NF1, SMG6, LMOD3, RBFOX2, BGN, LFNG, NDUFAF7, TSPAN14, CTNNBL1, FGF10, TRMT1, PSMC5, VPS37D, PRPF8, TRAF6, ALDOA, TBC1D5, BLOC1S3, SNX3, ST6GAL1, MOV10L1, ZNF675, TICAM2, LDOC1, CCNI, OSBPL6, MACROD2, HMMR, JAGN1, FABP6, ILK, NAP1L2, MSH6, SFRP5, RPL6, ATP1B1, PI4K2A, GDF15, PELP1, PPP4R2, CAPZA3, SERPINB6, EXD2, HAX1, KLHL41, SLA2, PIGG, SEMA6D, TSG101, MPV17L2, BIN2, PIMREG, SFRP1, TRAF7, PROS1, PCMTD2, POLR1D, TRIM67, AHR, ANKRD27, PKD2L1, CBFA2T3, GSTO1, RPL26L1, MSR1, GRIN3B, ITGB1, PAX2, CEP290, TRIM25, PLEKHG5, ALOX15, RNASE9, ACD, MEA1, SLC6A1, S1PR1, ALDH5A1, AK1, NOTCH1, H4C5, RANBP1, NR4A2, SOD2, CA5A, ARRB2, KCNK1, BLMH, C1QBP, SEMA6C, ODAD1, SLC6A8, SEC24B, IFT46, KCNG2, JUP, EMD, DALRD3, PAWR, PENK, SYVN1, CPB2, SOX18, SCNN1A, ITGA4, TIMM23, WNT1, CLINT1, HFE, H1-6, RAET1L, MSX2, PCK1, GSN, CAMTA1, WNT5A, CD1D, STX19, NR6A1, CD40, TMF1, TADA3, RPL27A, TRMT61A, CEACAM6, RPL11, GATA3, GGTLC1, PIK3CB, CACNA2D4, CDH24, GABRB3, ENG, CTSZ, RASGRP1, F2R, RBX1, PIKFYVE, VEGFD, STX1A, DUSP19, CAPNS1, HYAL1, HOXA7, TMED5, H4C9, PRIM1, UBC, RPL7A, MIB2, USP16, CUL1, LYPLA1, PRMT1, OXT, PSMB3, LIMD1, NCBP2, MTNR1B, SS18L1, CHAF1B, TP53BP1, GAK, MAPKAPK3, UGT1A9, PLXNB1, RBPMS, HTR2A, TOR1A, DENND4A, NRG3, ADCY3, A2ML1, ZNF543, ATP8A2, ATRX, HSPB1, ACOT8, AGER, RAB3IP, RAB3A, IL4R, ST8SIA3, ADD1, KL, BRAP, ODAD3, CDK5RAP2, CEBPA, SVIP, TGFB3, PLCD3, F13A1, ICMT, CIB1, CNPY3, ADCYAP1R1, XRCC3, CLOCK, NPY, RPN1, WDFY3, PHF2, CHRND, HECTD3, RPL9, CRHR2, PARK7, INHBB, ANGPT4, CCKAR, ABCB6, CSF1R, LRRC45, FZD5, IFI16, ST3GAL6, ADM, SLC7A8, THG1L, SCN2A, STK11, VPS26B, TOMM34, IKBKB, TNNI2, CDKL2, SFRP2, SLC1A3, RUNX1T1, WNT7A, ACE, POLR2L, SIX1, UGT1A1, NKX3-1, GRIN3A, PCDH19, THRA, KLRF2, ITGA2B, ANAPC11, ESRRB, CSRNP3, DLAT, HEATR6, MAP1B, TPCN2, NGFR, REEP2, FXYD4, FGD6, SHISA9, INTS12, CD2AP, MET, IL12A, WDR6, PLA2G5, PIDD1, MAP4K5, MIF, PCDHA5, ABCB11, ADAMTS16, COQ10B, CACNB1, ECM1, ZMYND8, NFKBIL1, CLTCL1, OR4K5, GNA11, RPL38, SEMA6A, INSIG1, PSMB5, TNFRSF9, SLF2, ANK3, SLC25A5, TRAPPC1, PPP1CA, PTX3, NPTN, PTCH1, SLC39A4, ZFYVE9, FCER1G, ZNF488, SNF8, CMPK2, TRPV1, KIF4B, HAVCR2, ASIC1, FES, SMC5, NSUN2, ATP6V1D, PTK6, BCL10, MNAT1, CARTPT, GRIN1, ATM, DPM2, AKT2, SRF, LALBA, LUC7L, NAA10, RAP1A, MTSS1, H3-4, MTUS2, KLF16, SLCO5A1, GNA12, ACOD1, SKI, SLC17A9, WRN, GSTT2B, PTPRC, ITCH, NPS, B4GALT1, VEGFB, CNTF, STK25, CCDC40, MYC, CAD, CCND2, DOCK4, TOP2B, KCNK6, RAB43, TRPV4, DLX1, CORO1A, MDFI, CAPN2, RDX, XIAP, INPP5D, DDO, MYOC, CDKN2A, SLC16A8, ROBO2, BRCA1, CDC7, ING3, HOXA2, TLR7, DUSP7, PSPH, PBX1, DNMT1, MAFB, BRCA2, DEFB103B, NCSTN, APEX1, CCL3L3, DCC, PRKCD, STXBP5L, RPL35A, SOD1, TPI1, WNK1, ETNK1, HDAC6, NCK2, TBX6, CXCL12, ATP8B1, TULP3, HSPD1, H2AC18, APOA2, SLC22A4, TLN1, SLC4A11, KCNU1, MAFA, DSCAM, LRRC38, DVL1, SIX4, GNB1, VIM, A4GNT, PDCD1LG2, CCL13, JMJD6, CCL16, DOCK8, CABYR, PCSK9, MED1, ADRA2A, EREG, DCK, OCA2, S100A9, TRIM33, SLC7A13, HOXB8, OR52K2, LRPPRC, GPR37, TMEM67, ZNF607, PAM, EDNRB, EPO, SERPINE2, SYT3, COIL, FADD, PLCE1, VAX1, PLK3, DMBT1, WNT3A, MYB, RNASE4, IGF2, MYO1D, PSEN2, POLR3A, IFNLR1, PPM1D, RPL23, SLC6A2, MAVS, DNM1, COMT, ABCG5, BRMS1, KLF2, HMGCR, CRHR1, PTK2B, PSEN1, PINK1, SPTBN1, PRMT5, CRYBA1, BRAF, ACOT7, BRSK2, NASP, FAT4, IL4, APLF, KASH5, EIF4A1, WNK2, VAMP7, ALOX12, SKIL, EIF2AK2, SUPT5H, HACE1, NDUFB5, BMP4, PSMC1, GPX5, FRZB, MED23, IGBP1, RIMS2, PRDX2, TIMP3, DDX28, RAB11A, PSMB7, USP35, APBB1IP, POLR2A, EGLN3, COX6C, PALM, NPPB, ARL5A, SF3B1, ANAPC5, NAGLU, MTOR, TBX2, RPH3AL, ALOX5AP, GIP, MYO5A, ROCK2, CTLA4, UNC13A, FOXP2, HEY1, IL6R, BIRC7, FOSB, TNFRSF10B, POPDC1, PPP2R3C, MID1, TNFSF11, SLC39A2, CBLB, IL23R, PLA2G4F, TSPAN6, ATXN3, TRMT112, NCOA2, RASGEF1B, ARSI, CYP2D7, EIF2B5, UBE2B, NEO1, RSPH1, TNRC18, PRG2, VPS53, LRRC4, SCP2, KAT2A, AKR1C2, RIMS3, UNC13D, NUP155, IQGAP2, DUSP1, BRIP1, ADGRL3, RACGAP1, MTBP, PSMC3, TLR8, NUP133, LTF, CAMK1, IL1B, PDE6B, CDK19, IGF1, BMF, SYT10, HSPA6, C1S, SLC6A14, H4C1, NRAS, WTIP, ATXN2L, FUCA2, LYNX1, SREBF1, SERPINB1, LEAP2, SLC25A21, MAPK1, PTTG1, SPP1, STT3B, CNOT7, SIGLEC6, TNFRSF1A, TTC9C, NOX5, DNAJB11, HLA-DQA1, PIP, ASB4, TRIM9, TUBB4B, PPARGC1A, MARVELD2, SLC9C1, MTX1, HIF1A, SLC6A5, KCNB1, JPH3, TXK, KCNA1, PIK3CA, PLAAT4, ARL3, CTSL, TRPM2, MAPK8IP2, NCKIPSD, MLLT3, PARP1, B3GALNT1, MEN1, THBS1, AP3D1, KANK4, NFKBIB, NEFH, COL13A1, NFYB, STIL, THY1, COX7A2L, MLXIPL, HAUS6, ETNK2, U2AF2, CA5B, GLI3, PPIAL4E, SCRIB, LGI4, ATP1A4, CH25H, FMN1, TXNRD2, PLAAT2, PPP1R9B, LIMS1, MYO7A, ACAA1, COL5A3, NR2E3, GNAQ, HLA-E, KIF5A, APRT, DRD1, TYW5, TAPBP, FOXO1, FKBP11, FXYD1, NUP62, GBA1, RING1, TMEM38B, AMOTL2, SEMA4C, FLNA, NFYC, BMP8A, UBE2A, DSG1, CNGB1, POU4F3, BST2, MYBPC3, TRPS1, TCF12, SIN3A, SRGAP1, TBXA2R, TFB2M, SYF2, HAND2, GATA4, BCLAF1, CCAR1, UQCC3, ADAM9, EPHA2, FABP5, HRAS, PSMD5, FOXF1, STUB1, MYO1C, KCNC3, DENR, FBXW8, SBF1, LPCAT2, PAX6, CPQ, NRXN1, EDF1, CHRNA2, HNF4A, KIF18A, SCGB1A1, PROX1, MBD4, KIFAP3, MUC5AC, MYH6, NUDT4, YWHAB, POLE4, SERPINF2, MED7, TAF5, MC2R, ACOT2, CEBPB, GNAI2, GCGR, CARM1, EGF, ALKBH1, ACVR1B, TIGAR, PAFAH1B1, TIMM9, IL1RN, BTRC, MARK2, RANBP17, AKR1B1, CEP72, SEMA3G, SNRNP40, P2RX7, AKAP4, ITGA8, LBP, PKP4, CRIPTO, TRIM62, DBH, CAV3, SH2D4A, GPR176, CD180, TH, MAPK3, KMT5A, BCL3, GAB1, GDF11, HTR3E, POLA1, HLA-DRB3, MMP16, ABCB8, KCNS1, TTLL6, BUB3, BAZ1A, FAU, ASCL1, SSH1, DGKB, CASC3, PLXNA1, TAB3, SYTL2, IRF4, COL11A1, GPC4, OR4N4, PDXP, ATP7A, PIK3R1, CCL28, PTPN5, FMN2, PCDHGB5, TGFB1, ARHGAP23, TUBGCP3, GJC3, CCL25, FLT1, TYRP1, OR10A4, DUSP10, CD6, PHYKPL, ABL1, NEK6, DLX5, UNC5A, CACNA2D1, RCHY1, NRBP1, NAGA, SNX12, HES1, UPF3B, UBA52, PRKAG2, MMS19, PSAPL1, TYROBP, TARS3, DDX3X, MOGAT1, TUBB4A, PTPN22, CATSPER3, VASP, OVOL2, FRAS1, MYL11, PAK3, TTF2, SPHK1, HSF1, DCSTAMP, FKBP8, SEC22A, EEF2K, MAML2, TEX15, WNT2, CSF1, SLC30A3, ABCC6, G3BP1, CDH26, DRD2, BDNF, NUP85, ASS1, CXCR4, SYNDIG1, NIPAL4, MAF1, VCX3A, NPHP3, CARD8, AHNAK, RRAD, NKX2-2, MR1, NAIP, ZBED3, SMARCA4, PTEN, AZGP1, PARD3, KIF4A, IRS4, GEMIN8, NPR1, PLEKHO1, PPP3R1, RRAGC, ARHGEF15, PHKA2, VRK1, CPT1A, MAP2K2, CRHBP, TDP2, ATG4B, RPS6KB2, NPRL2, AMOT, PKP2, LZTS2, NPHS1, MEOX2, TOMM20, ABHD5, DNPH1, ARG1, ECE1, LCK, GHRHR, CDC42SE1, HBE1, CXCL1, GPX1, MRPS10, MID2, CHRNA7, RALGDS, FGF23, GRM6, CACNB4, AKT1, IKBKE, PEBP1, IL21, MAD2L2, NEUROD2, CD244, TRAM1L1, TNFAIP2, SMAD4, PDGFA, CCN1, NME1, TOMM40L, VTI1B, HRG, BCL2, PROM2, CSGALNACT1, ERCC1, MYOD1, OPRK1, OTC, IST1, CXCR5, NOSIP, TXN, SLC1A4, LHX1, PARL, CD59, INS, CYP1A2, DAB2IP, L1CAM, OR5D16, LRRTM1, PSMD12, PTN, ADRB2, BECN2, SULF2, NECTIN1, PIK3R4, PMAIP1, CLASP2, STAMBP, WNT5B, AUP1, PLBD1, CHRNB2, CSF2, EPOR, EHD4, UTS2, AGRN, GLYATL1, DAZ1, PGF, CD74, NPR2, ITSN2, FLOT2, NEURL1, NME6, MGST1, CACNA1B, PGM5, PSMC6
Column: pone.0200003.s006.txt--Unnamed_154

Genes (956): PALB2, RIPOR2, RAP2C, GRM4, ROCK1, GABRA4, ING3, B2M, DOC2B, TMF1, BIRC6, NOP58, MYRIP, WNT7A, SOD1, ETS1, PTPRN, LECT2, RTN4RL1, MAP3K7, DUSP22, CCL7, MTERF4, FOXL2, ELFN1, TGFB2, MUC5AC, LASP1, ARF1, DYRK4, CDO1, PLCD4, CAMK1, GLRX3, GPR68, ZNF189, FXN, GNAQ, APC2, ESRRG, SOX2, BDH1, FGFR2, USO1, ADA, GDPD3, EYA2, UBB, MT1G, KIF25, COX18, NODAL, EDN3, CENPC, SOCS5, WNT8A, CYP4B1, GADD45GIP1, ENDOG, PPARGC1B, SPP1, RSF1, PWP2, INS, CORO1A, PAX8, SFRP1, TOMM40L, ALOX15, PTK2B, HOGA1, OAS2, NUP50, IDH3G, PEX11B, CCNB2, GJA5, EFNA4, KRT31, LAMP1, TNNC1, CCL19, UTRN, HID1, PYGO2, MCHR1, ILDR2, SSTR3, OSBP, MYOD1, CFL2, KCNH7, B3GAT2, JADE1, APOB, PMAIP1, HABP2, PTEN, NPR2, BDH2, HK2, TREX1, ATP6V1G3, SMPD2, KCNIP1, MAPKAP1, EPHA4, HNRNPK, SRSF6, TFG, KCNAB2, CCL11, TTF2, SMAP2, HAPLN3, SMARCAD1, IDUA, TAF6, LYN, CNKSR3, KDR, TLR9, ACSL5, FZD5, TICAM1, PIBF1, CREB3L1, POLR2C, CFAP46, EPHA5, DPEP1, ARHGAP33, NAB2, NETO2, RDX, CDH5, GPR87, VAMP8, FBLN1, HPCA, POMC, PSME1, SYT17, ACTG1, CRLF3, MAPK8IP2, CASP2, APOH, HSPA1B, DTX3L, INPP5K, KLC3, TBC1D10A, CLEC4D, KCNK4, RPS27A, CHMP4B, UBE2D1, STX2, TRAF4, SLC6A3, ANKIB1, PAFAH1B3, SPPL3, UBE2Q1, ASCL1, HSP90B1, TPGS1, FFAR3, GCNT2, GCDH, MAPK11, CD38, CYP2J2, TMEM158, BLK, KRTAP6-1, AHCY, PRKAR1A, GPR3, SEC24C, PPM1B, SFTPC, CDK3, DEAF1, ID2, UGT2A1, ITPR3, HLA-E, PLAT, KRT19, TMEM165, SMURF2, PRELP, PRKAR2B, LCK, ISCA2, HEPH, ARHGAP29, GRM7, RDM1, SLC25A33, CADPS2, DCLK2, SERINC3, CHKB, GPR55, CTSV, LRRTM1, INSL3, USF1, COL3A1, BID, NNT, NXN, SAMSN1, PML, SHMT1, PIGB, TRIM45, PSME2, AHI1, PTPRO, ABCD2, HMGCS2, ZER1, ZDHHC5, SRC, SOX6, ISG15, MDN1, BTG2, PKD2, TRADD, SCGB3A1, MAGI2, ADAM10, SLC30A7, RPL9, AKR1B1, SLC39A4, OR4K1, CEP43, CENPU, GLS, CLCA2, MPPE1, NAT9, AQP1, CHMP3, ZMYND8, IST1, SLC14A2, LAG3, CDH1, TMEM150A, SMAD4, PPBP, DUSP6, RPS23, SCNN1B, BHLHA15, FOXA3, WASHC2C, KRAS, FUT6, PHOX2B, ZMYND10, SSH2, SLC25A32, NKX3-2, LIPA, CCL3, MACF1, CPA5, SMC1A, NIPA1, TEN1, PARK7, TENM1, PRDM9, CRHBP, TAS2R5, GABRA5, IFI16, PKN2, ZNRF1, TNFRSF21, ART5, HLX, PRKD2, SEMA6A, MED17, CDH2, HTR2C, PIK3CB, TIE1, UBL4B, RAB11A, ENPP1, GLOD4, MYH10, SPTBN5, C3, CNTNAP4, CSNK2B, INPP5E, TBC1D17, NRG1, AURKB, MYH8, ATP5PB, EIF2AK3, WASF2, SLC9A1, LBP, NDUFS8, DDX21, ADRA1B, SEH1L, NMNAT1, TNF, ZBTB38, HERC1, SNX2, TSPAN12, ATP1B1, BMP6, REST, LHX3, FOXO1, PHIP, PICALM, GAD2, HYAL2, NR4A3, ADCYAP1, SIN3A, SYT4, MAP10, SNRPD1, ZYX, HPS4, HLA-DRB5, FRAS1, GPLD1, ANO6, TUBGCP6, ADAM8, PSMA4, LRRK2, LAX1, MARK2, STMN1, EEF2K, HYAL3, MCM10, OR51G2, CAPN10, PCNT, TNFRSF9, CCND1, PRPS1L1, NDUFB8, VTI1B, RAB15, KCNA3, SLC47A2, SLC30A5, KIF18B, ABLIM3, TRIM27, BANF1, AGO2, PGAP1, MPDU1, MED4, DAB2, TRH, NEURL1, CDKN1A, AGT, GBA1, CARMIL2, SGMS2, SMAP1, KATNA1, AMPD2, FGF10, PPP1CA, ECPAS, SLC2A8, RPL28, PRICKLE1, FOXA2, AMBRA1, RYR3, RPL12, STK3, NLK, AGPAT5, GLRA1, C14orf119, UPP2, VPS41, KCNK2, PPARA, NUP88, PRDM5, RPE65, RPS14, SCARA5, IKBKG, CPS1, SERPINB7, UBE2B, PYCR1, INMT, KMT2C, PCID2, DHFR, TRPV2, H2AC20, RBPJ, DPP4, RB1, RFC2, SEPSECS, MYH6, FGA, PCDHA1, COL1A1, IL27, SYT3, TECR, LAMA2, SYTL2, ORC1, RASD1, UGT1A10, CYCS, TEKT2, PSD, HNRNPA0, KCNQ1, DNAJB13, EFNA5, DGKE, GJA1, DNMT3L, LZTS2, PLA2G2A, TRIM71, ANAPC5, STXBP1, HSBP1, MBD3L3, MMRN1, DOCK2, EDN1, TKT, AKT2, GATA1, SPHK1, RSL24D1, ARL3, RHOA, DUOX2, AAR2, KDM4A, KDM3A, PRMT5, ARFGAP2, ODAD3, MEF2C, CTTN, RABGEF1, IL2RA, SLC32A1, ZFHX3, IL4R, GHITM, VWF, CD109, ADGRL3, SNW1, PFKFB2, SCG2, PDIA3, IFNA13, UBE2T, YES1, FGF21, CEBPB, UGT2B10, LEP, WAC, LY96, SLX1A, GATA6, CCNB1IP1, HIPK2, CDC42EP3, CCR2, TREM1, ATP5PO, DDHD2, C2CD4D, LPCAT1, PRAMEF1, SLC44A2, UTS2, OGDH, UTS2R, RC3H2, BEND6, SPINT2, ZNF746, AXL, DDC, F5, CCDC88B, RPL41, PDE4D, DDX23, SELE, PATZ1, LGR5, NEIL2, L1CAM, PIM2, ITGB1, AXIN2, UBE2C, ANXA2, FGF6, DPYD, SLC25A13, CASP7, ACOX1, LRAT, SLC45A3, CMTR1, GPC3, GLTP, GSDMD, IFT74, RAB1A, KLHL40, ABHD6, SLC1A5, PRKACA, RGS9, SLC16A3, TBCCD1, PER1, PSMB10, AMBP, CXCL10, CDK7, ACTN1, IFNA4, GDI2, HNF4A, SLC38A2, RAB38, LGALS3, BLTP1, KCNE3, CLIP3, CSPG4, PIP, CPN2, FIGN, CLOCK, GRHL3, PTGIR, STRC, ITCH, CIB1, RIC1, SPN, OPA3, XBP1, OGT, ITGB5, ZNRF4, ELANE, PLK1, ETV1, SCN11A, ADCY5, PF4V1, OTOS, IL17RC, ACTL6B, MTRFR, ACVR1, SORD, STIM1, RNF125, HIP1R, CRYAB, NME6, PPWD1, KAT6A, TGFB1, PSMC1, OR8K3, DNMT3A, PALM, RPL18A, NFKB1, C3AR1, TOX3, RPL27A, NR2F1, ORMDL2, HBG2, ASMTL, FKBP1B, CXCR4, PROS1, COX8C, HES1, BEST1, TRIM64C, RAP1A, CYC1, ALPL, DEFB107A, SVIL, DAXX, PREB, GLYAT, PDHX, CRYGD, OR10AG1, NDN, GBP2, SLC10A4, CNOT12, ANXA1, FGG, HIPK1, TRAPPC6B, BMP7, BMPR2, TNRC6C, HDAC6, CDH23, TUBB4A, AMELX, XIRP2, ATP7A, SPIRE2, OR4N4, CDKN2A, SIRT2, ITIH4, STING1, XCL2, MC1R, RNF40, MLEC, GTSE1, DRD5, GP1BA, PPP3CA, NOS2, UGT1A4, CRB2, COQ5, IL1B, EHD4, MYC, FPR3, IGF2, FOXF2, USP14, PYCARD, DTD1, PDE5A, H4C12, ANXA3, ANG, BRI3BP, FKBP9, PGR, JPT1, GABBR1, SELL, NAPG, EFNA3, IL37, APOD, WNT5A, HJURP, NPSR1, SIX3, CCL3L3, SP6, NPPA, LRRC8E, SEMA6C, LIN7A, NGF, F9, PSMD2, HHLA2, TMEM97, TAPBPL, TSLIG2, RNF25, ZDHHC16, SHANK1, RANBP17, CBLL1, BTRC, CCDC88A, FGF12, CNGA2, PRPF19, SYNGR2, CELA1, CHAT, MAF, HMGB1, ADNP, PLA2G10, MAVS, RRM1, CRY1, PLA2G6, JPH1, BRS3, TIGIT, FICD, SNCB, TOPBP1, CDC42, PIK3R2, TP63, TBP, IRF3, PJA1, MYL3, RBBP6, SUV39H2, GALNT6, CUX1, ADIPOR2, TANC1, TRIB1, OPRM1, JADE2, TNFRSF6B, OR2Z1, SLC27A1, MAS1, REPIN1, SOCS3, IFT25, MCM7, SERPIND1, CACNA1B, ABCC2, NFATC4, DDX20, PSMA3, LDLRAP1, H2AX, SNRNP70, AADACL2, SMURF1, RMI1, MET, MINK1, OBSL1, B4GALT1, RGS2, CANX, POMZP3, MIF, CAMP, ILK, TC2N, DCAF10, CHMP6, UGT1A1, IL6, DNASE1L2, OXA1L, HNMT, MAPK1, APLN, AGER, KCNC3, AVP, PRKCQ, SPINK8, MTRF1, RAP2A, WNT9A, BBS5, SLC22A8, ATP6V1G1, NDUFA6, PIRT, MED31, ACR, CA7, RPS27, PCDHB10, KCNAB3, PGAP2, NR1D1, AJUBA, GRK7, KIF26A, STMN4, FABP1, ABHD14B, BAX, KCNG2, CCN2, SOX15, KSR2, SUGT1, MAPK7, THBS1, WNT3, CACNB2, TBC1D3H, BSCL2, PHF13, GPR15, SMARCA4, MTOR, GFRA3, ACP5, IRF1, CD80, POU2F3, NOS3, PPM1A, LHFPL3, GNB3, COL5A2, KDM6B, NET1, POLR3H, EPS8L2, TIMP4, IFNL1, BAZ1B, TTLL5, IFNA2, OR5P2, STARD13, RPL7, NUBP1, TERF1, CDKN1B, MLH1, TRIM40, SOX4, ENO3, KRT20, MARVELD2, BATF2, GTF2A1, CPSF1, CACNG2, TXN2, CHD1L, FKBP1A, H3C3, SKP1, SLC39A6, SBNO2, H1-8, HBZ, ROCK2, CFP, EXO1, ONECUT1, GINS2, CATSPER2, MYH9, SLC26A6, GPR173, SLC25A42, PSMB5, TAOK1, ZC3H12A, POP5, DRD2, EFNA1, GLRA2, LDLR, CNR1, OR4D6, CDIPT, GGT6, CD6, PIGS, FNTB, SLC25A6, NOG, CXCR3, CTNNB1, CASQ1, HADHA, ARF6, FABP9, CCL21, ACOT2, ABCC5, SERINC1, H4C15, PRPS1, SEMA6B, POLR2F, SET, DGKG, ZFAT, HOXB4, GALR2, ZNF366, DHX37, ATF1, NRIP1, CHI3L2, FSHR, PTPN18, DLGAP5, OR10P1, NCOA3, MGST1, DBT, NME5, RGS1, DLG4, NR2F2, S100B, FGD1, THBS4, TRIM22, PTGER4, SGIP1, DIXDC1, PDGFB, PPP1R11, ANGPT1, SLC10A5
Column: pone.0200003.s006.txt--Unnamed_155

Genes (969): CHD7, SRSF9, IL36A, CD46, PDXK, KCNJ2, PPIF, SRRM1, MED6, HJURP, GRIA1, WNT2, DLD, RPL38, SEH1L, MAPRE1, CELSR1, CLEC4M, FNIP1, POLR2J, KLRC4-KLRK1, PTPRF, FFAR1, DGKH, PNPLA3, PMP22, SNAI1, NOD2, MMP17, NUP155, CPA4, DRD3, TLR4, MTMR4, HLA-G, ESRP1, HIPK1, UCHL5, SPATA16, CCR5, HLA-DQB2, MBTPS2, AQP3, PCK2, LLGL1, OSBPL2, CSF1R, ITPKA, PSMA2, CDC42, PIK3R2, UBE2D2, TRPM5, GUCY2C, SH3GL2, SLC37A2, RNF4, KRT86, ABHD6, PALLD, RAE1, ATP6V1H, BAHD1, HYAL2, TLR8, NBL1, RELA, CSNK2A2, CUL5, HAVCR2, PDCD7, TPD52, RAB11A, NXT2, ECM1, SPN, TMEM39B, LAMA5, SEC31B, THEM4, TNFRSF4, TGFBR2, PIGZ, RAB3A, CMA1, HADHB, ATRIP, ASGR2, MYO3A, ANXA5, YAP1, OR2L3, KCNIP1, KCNJ11, LGALS9, HOXB7, ACVR1, PPFIA4, PSMA7, CDH20, AANAT, CEP126, FCER1G, ATF5, GATA3, PAF1, KIF13A, PPARA, PLA2G4A, SNX2, BAIAP2, IL25, TNFRSF1A, ASS1, PF4V1, SPG7, SLC38A8, PUS7L, SMARCB1, RARB, CDC14B, INA, DNMT3L, SLC25A51, WFDC6, RHOT1, ANG, WNT1, GNAT3, PAFAH1B1, PPP1CA, FOXO3, MAPK8IP2, P2RX2, LAMTOR1, PSME3, CSNK1A1, OR4C15, HLA-E, MAP9, SEMA3E, ENO1, PDGFRA, KCNA5, PPM1F, GNAT2, DRD1, GMFB, BIRC3, SKIL, SPATA31E1, SLC9A1, PAX4, CERS2, SDC1, NR4A2, SATB1, RAB5B, CARTPT, PEMT, EPHA4, TSG101, FABP1, HIF1A, CUX1, KRTAP11-1, MAPK3, SLC10A7, AGER, SPINK13, ROR1, ATP2B3, PIK3R1, HFE, SRF, USF2, C8orf44-SGK3, ADCY3, P2RX3, BTN2A2, FGFR4, CDC42SE1, XIAP, SASS6, PPP1R14C, RDH10, SIAH2, RPS6KA5, HNMT, DACT3, SPMIP6, UHMK1, PPID, SLC2A8, DENR, CDK15, BCAR3, SCARF1, PTPRQ, CTC1, VSIR, FZD7, ATP2B1, HSP90AA1, SHROOM4, NFE2L2, SCFD1, AP2S1, OR4D5, HTR2C, CLEC4C, SREBF1, SLC46A1, OR4A15, NEK2, PHACTR4, WNT2B, DSE, C2CD4A, SINHCAF, LPL, PTPRC, H3C6, AP1G1, ADH4, SPINK1, ALDOB, XCL1, LRP4, RIPOR2, SHANK3, MAP2K5, HLA-A, ATP2B2, TFAP2D, HTR2B, KLK13, SCN11A, PTGES3, SHTN1, C3, AP4E1, KCNMB4, EIF2AK2, SLC31A2, F2, ID4, DUS4L, TRH, CXCL12, HS6ST1, GDF15, CCT2, CD24, NEU3, HLCS, SHH, HSPB1, DRD2, FAT1, NLGN4X, GLRX2, PSMB10, OPRK1, SPIRE1, WFDC5, H1-4, PPIL3, SHISA7, PGK1, NTN4, POU4F1, GSTM2, UPK2, RELT, TEX15, CDK5RAP3, TP73, EGR2, FANCL, CRIM1, MAP4K2, LPAR3, STMN1, CYP2A7, RPS6KA1, SEMA3D, ARF1, RHOBTB2, CHTOP, FIS1, SLC22A2, SDHC, BARD1, LYN, DYNC1H1, SMAP2, CPS1, LIPT2, FPGS, OPHN1, YWHAE, IL6, SNUPN, WNT7A, AGTR2, CYP27B1, ARFGAP1, DCHS1, PPT1, CYTH2, ALDH18A1, NKD1, TSPO, SEC24A, TAF9, PTK7, TRHR, GBP5, ALKBH1, BMPR2, PARD6A, CXCL13, DDX25, ADRA1A, SLC6A2, HNF4A, ITGB3BP, SASH3, SOD1, OGDH, ZNF830, TUBB, SPO11, ARHGAP35, FOXD1, PSMA3, GATA2, SPTBN1, SFTPA2, CALM2, INPP5F, DGKB, REST, EPO, SLC18A3, TMEM174, LCAT, BOK, DYNLL1, NR4A3, UBA52, RAP2B, COL11A2, NPPC, PRPSAP1, NUP62, RAB21, TNFRSF25, MRPS21, FGF10, NOS1, ATXN7L3, PTPN6, CTPS1, NPHS1, ELL3, DICER1, AMFR, A4GALT, NHERF1, FN1, PRKAR1B, LRRC4B, EIF3CL, CAV1, RRN3, CPAP, FGFR2, NOX4, GABRB2, FBP1, AKAP1, ARAP1, BLOC1S3, HHEX, IFI6, RFLNA, MEF2C, C1QA, TESPA1, SLC34A3, LRRC17, SLC17A6, RASGRF1, MSH6, CASP9, DRAXIN, ABCC8, DZIP1, STAP2, DEFB4A, BACH1, PHOX2A, HMGA2, TGFBR3, MAP1LC3B, GFI1, STIL, PINK1, DCLK3, VAMP2, ADIPOQ, POU3F2, TRIP11, WDR48, SCARB2, DOCK2, AKNA, PLK1, MTOR, CSDE1, KREMEN1, TGS1, OSBPL7, KCND3, BANF1, ENTR1, AHCTF1, ACTG1, DGUOK, RPL29, SPON2, CHI3L1, CACNA1H, ACOX3, CYP2B6, SIX1, G6PD, XK, CAV3, IPO7, WDR83, MAP4K4, ATP6V0E2, PTPRZ1, GDAP1, SLC10A6, VPS4B, PPAT, LMO2, MAFA, MICA, RASAL1, RHBDF2, CEP72, AMY2A, TNFSF4, GDF11, IFNA7, TMEM203, ACAD8, ZNF593, OR4D6, SQSTM1, DDIT3, MRPS18A, SYCE1L, CDK10, GRIN2A, MYLK, MNDA, ADRA2C, UBE2W, EVI5, UQCRH, NUP93, ECT2, SFRP1, SIRT1, ATP9B, MAGEL2, UBE2H, LHFPL5, SLC6A4, TRIM8, FHL2, SLC40A1, SLC2A2, DDB2, RILPL2, FDXACB1, PDZRN3, RIGI, ACVRL1, CROT, CREBBP, TIMP3, EXOC1, CAPZA3, SMARCA1, POLE2, MARCO, ROBO2, CHAF1B, EXOC4, WRAP53, PRKCE, TIPE3, GRM4, AHCYL1, GAB1, ONECUT3, KCND2, CSK, BEX3, MC2R, DUOX2, POU2F3, SPINK2, ESYT2, PTPN22, STC1, CCNE1, CDKL5, OR2T34, GRM6, APOE, COBL, GALNT11, AIMP2, SLC35B1, APBB1, RAC1, PLXNB2, VCP, SERPINB11, HERC2, PRDM14, NES, GRM8, CCL20, KANSL2, FMR1, OAS1, WDTC1, ANAPC13, FNDC3A, DCUN1D2, CPLX1, KIF18A, CNR1, SLC2A3, DSC1, SPTA1, LATS1, CD1D, FOXE3, ASCL1, MUL1, CD27, RPL18, FBXO5, PHB1, APC2, SMURF1, TTPA, TARDBP, CHRNA4, CEP63, RSF1, MDFIC, EVX1, PPFIA3, RNF25, EXOSC6, TRPV2, SOHLH2, MESP1, MED26, IL23R, SMAD1, DAB2, GDF3, SPAG1, IVD, CD55, ATP6V0C, FOSL1, DNM1L, ARPC2, GRB2, ARID3C, MSH2, DNAI2, QSOX1, AKAP5, KASH5, OR51B5, NCOA1, RECK, ATP6V1G1, DGCR2, THBS1, CHRNA3, CDKN2A, STXBP4, VDAC1, CCT8L2, PRPS2, SNX7, LZTS1, RAF1, PKIB, OR10H5, MRPL4, TCF3, PLD1, TNFSF14, ADCY10, TMLHE, TRPV1, CXCL11, GRID2, CHCHD3, SPINK4, YOD1, JUND, SLC6A6, SMAD4, HOGA1, CASC3, CPN1, KIF27, EPHB1, TRAF2, STARD7, MKKS, EGFR, INS, MAP2K1, GPC6, CCN2, KIF25, CAMK2A, FGA, RCE1, PDE1B, KCNMA1, RIPK1, GPS1, DEK, POLR3A, RSAD2, LILRB1, KRT15, E2F7, YWHAG, IL2, NDUFB9, GLRA1, MPV17L2, KRTAP1-1, ITGA3, TLR9, PDGFC, BAG3, MAPK9, IGF1, F12, IFNA17, COA8, CORO1B, ARRB1, IDI1, EXOC2, RXRA, SRC, NSMCE2, ATP6V1B2, TDRKH, CACNG8, BCL6, H2AB2, IFNA10, DMAC2L, DOCK7, HDLBP, TNF, HRAS, MAPDA, FMO1, KCNH1, AQP6, PRKN, FZD3, TNFRSF17, ANGPT2, FLT1, ATXN7, COX11, VEGFD, SLK, GINS2, PSEN2, DAG1, ABCA1, BRAF, CDK16, RPS6KA3, CCNB1, FOXA1, DECR2, BIRC6, TNNT2, LIG1, TRPV4, DFFA, MLH1, RAB3GAP1, RAPSN, FUT1, ACADS, SRPX2, HILPDA, SIGMAR1, SOS1, ELMO2, ESR2, ZMYND8, AGR2, PRKCB, PRKCQ, NALCN, RUNX3, PIGN, CCR6, NDUFS6, GPR149, MNX1, PDGFD, EPHA2, RAPGEF3, TBL2, DSP, KRT73, DPH6, FRMD7, PRIMA1, HDAC1, COL6A2, AK5, TPX2, SSR2, POU4F2, SYT1, KCNT2, TIAM1, SSTR3, IL23A, CPLANE2, SIN3A, SNX17, PPP1R8, WNT9A, CCL8, ERN1, PRKAA1, WNT5A, ETFDH, MSL2, SSBP1, CLASP2, CADM2, NEDD1, NLRP5, RIMS1, SLC25A35, JAK2, PSME4, EOMES, IL10, NSFL1C, GPS2, GDF2, FCER1A, CNGB1, CASP2, NTRK1, PRKG2, TP53, EDEM3, FDPS, CREBRF, CCL21, NSMCE3, RPL7A, SELENOI, PALS1, SNPH, MPHOSPH6, NAT10, ITPR1, COL9A1, PTN, LIPC, TUBB4B, SLC4A11, LUC7L3, FLNA, SEMA6A, DUSP7, NCK2, RAD51D, OAS2, SOCS5, HOMER1, MACROH2A1, SLC30A8, TTN, GABARAPL2, VDR, TUBG2, CLCN6, TNK1, WIPF2, SERPINB10, SFRP4, MTHFS, GLRA3, HOXA5, DLG1, NKX2-1, DUSP14, RPS25, PCYOX1, TSHZ1, INPP5E, GGCT, TOP2A, SLC22A5, CEL, ALG2, DROSHA, BSG, ANO4, BMP4, PEX5L, LARP1B, MTG2, KAT8, GABARAPL1, CBLB, RIPK3, APBA1, MRE11, LOXL3, SCN10A, UNC45B, CTNNB1, VASH1, IFNE, AXIN2, BUD23, CDK5RAP2, TWSG1, TREM1, TRAM1L1, TRIM24, GNA13, DES, IL12B, GABBR1, KCNIP3, DNAJB6, CTSK, ARL8B, CX3CR1, UTRN, NXF2, SUB1, F2RL1, CPM, DCTN3, LAMB1, AGO4, GALR2, FOXF1, PPM1H, DNAAF1, DERL1, AKT2, BLVRA, LIAS, FICD, CADPS2, GSK3A, USP13, TLX3, MAOB, LMOD2, HIP1, PXN, TAF10, ATG13, VEGFA, PPARD, GPRC5B, CLN5, FADS2, PRMT5, HACD3, CCP110, DHFR, SPC24, GALNT12, RAB11FIP5, JAK3, TRUB1, ACO1, ACTN2, ADD2, IFT27, FKBP3, KCNK3, CD180, PLCB1, EP300, DUSP6, PDE3A, UBE2B, PML, PLA2G4E, ITGA5, CHRNA9, KCNC2, NCOR1, LRP5, CYCS, HRH1, MAP2K6, HMGB2, UBC, TRAF5, ADRA2A, VAX1, GPM6A, CPEB2, SP100, EPOR, CAMK2D, MAPT, BCAS3, PRICKLE1, MED11, BMP2, SUFU, PLA2G4F, ESR1, ATP6V1E1, KCNQ1, POLB, CANX, IL4R, SYT14, EXT2, CDC7, H2BW2, PPP3CB
Column: pone.0200003.s006.txt--Unnamed_156

Genes (955): LDB1, H2AP, LACRT, TK1, TAS2R40, KCNQ2, LIPG, SOS1, CAMSAP2, FCER1G, IDH3B, LAMA2, TMEM43, GABARAPL2, SASH3, GATM, SRRM1, BMX, IGFBP2, HLA-G, BSG, SLC16A6, BATF2, ITGB1, HOXD9, RALA, EFNA5, HAVCR2, RSPO1, ALOX15, TSPAN8, TGFBR1, STEAP2, GSK3B, KCNJ8, CTBP1, RRP8, CREB3, DGUOK, WNK4, CTSO, IL3RA, IGF1, LBP, C4A, CLCN4, SLC4A2, BAX, UNC5A, IL23R, SEMA3E, TNFSF4, RCOR2, ELMO1, PARP10, ETS2, DDX41, ATXN1L, KCNK17, SIRT1, AIF1, RABIF, RPL31, BAD, PPP1R14A, TBC1D9B, MPC1, SOST, S100A12, CTSL, MT3, SPDYE6, HTR2B, H2BC14, VHL, HOXA1, SLC4A10, SHTN1, PRKD2, RAB5B, CYB5R3, ADNP, VAPA, FZD1, IL12A, PACS1, SOCS6, UXS1, HPN, HMBS, PYCARD, CSGALNACT2, PHLDB2, NETO1, GCNT1, CENPQ, FAS, TRH, PKDCC, TYMS, NOX5, CCNB1, ACADSB, NFE2L1, JAK2, NEU4, JMJD6, CAPN3, FLNB, MMP16, PIGP, CXCL12, BIK, MAP4K1, ANXA2, HLA-DQA2, RGP1, QDPR, TBXA2R, INO80, NUP50, SV2A, AURKB, VPS37B, MED27, COL3A1, OAS2, RNPS1, LIMS2, GPS2, LAG3, KCNQ3, STKLD1, CSF1R, PCBD2, THUMPD3, MED17, APOO, SLC26A8, PLA2G3, COL5A2, CENPV, MAD1L1, S100B, COL9A1, E2F7, GNG5, ENO3, CDKN1A, DENND5B, ALDH4A1, UTP25, F11R, STK11, IL10, ABHD2, OFD1, EYS, INSR, SLC25A6, SPTBN4, ARHGEF15, NME1, CTSA, TAL1, USP9X, FGB, DYNLT1, NKAP, CDC42EP1, MAPK14, PLA2G4A, SART3, SLC27A2, GPR15LG, CRYAB, OR5T2, OR13C2, EPO, TEC, MASP2, WNK1, KCNMB1, PRKG2, UPF3B, DDT, CDC123, HDAC2, YWHAE, ENO1, SLC31A1, SNRPF, IFT140, LBX1, ATP1A3, PDLIM7, INS, CACNG7, TRAF6, CENPN, ALPP, RAB27A, SFRP2, OR2L13, NUF2, ABL1, RAB4A, PIGC, CCR2, CPT1C, GABRB2, SIM1, SLC7A9, GAGE8, IFNA10, SMO, SLC8A1, HDAC10, TRPC3, ATP5IF1, MEIS2, SLC38A9, RAD51C, CSF1, CIDEA, CCND3, FAR2, SERPINF2, GNG12, WDR81, JPH2, NOP2, LPAR3, HESX1, PPP3CA, KLF1, IL1A, ELMO2, TAC1, NDNF, NLRP2, AVPR2, EN1, HMGN5, KIF2A, GPBP1, CCDC40, F9, GNAS, CDKN1B, SCN5A, UFL1, MICAL2, GADD45B, PPP2R5C, HIP1, FGF6, ANGPT1, SERPINE1, PROC, CD2AP, MYBPC1, ERBB2, ZC3H12A, GIPC1, WWTR1, STIM1, HSF1, KCNB1, STX3, AURKA, HADH, TNFRSF13B, COP1, IL4, SFN, SPG21, LYVE1, CAPN6, GATB, NME7, GPIHBP1, RPS2, STOM, ATOH1, GPC4, GABPA, PROS1, PIM3, PRSS16, RAB40AL, SLC46A1, BDNF, PGAP1, INPP5F, E2F5, NCKAP1, SYNPR, RXYLT1, ACER2, SERPINF1, ALOX5, RPGR, OR2M4, CNDP2, ZNF207, CDH13, HES1, PSMD1, ACE, RRS1, DZIP3, SLITRK4, PSMA6, NR0B2, MYDGF, AP2M1, C3, MDC1, UBAP1, FASTKD4, ATP6V0B, P2RX6, AMIGO1, STMN4, MYL9, CTDSPL2, SELP, PICK1, MIP, PARK7, RAB9B, DMRTA1, SCAMP5, PPBP, MTF1, KATNB1, OGG1, PTPRM, PTPRN2, LIG1, WNT5A, NKX1-1, PROZ, DYNC1I1, DNAH1, LZTS2, SPAST, GDF2, CNGA3, LAT, GSC, ABCB5, ROCK2, TBX15, HCLS1, RPS25, FRZB, CXCL9, PYGO2, PSMB2, WDR75, HMMR, MLST8, ASS1, PMVK, GPER1, PSMD9, ESYT2, LITAF, EAPP, NTSR1, PTHLH, SLC44A4, POGLUT2, PPP1R3D, SOD1, PLAU, UGT1A1, CCN5, PDE4B, EMB, H2AC16, ARPC4, MPV17L, PIN1, SNUPN, FNIP1, ZMAT4, WDFY3, NR1D2, KCP, GAPDH, CC2D2A, PSMD4, SVIL, ROR2, NEDD4L, SLC3A1, PSAP, TNFAIP6, TP53, MATK, GAS6, CDK2, FASLG, DYNC2LI1, LIMK1, GRID2, MC3R, RCOR1, TRIM13, ATAD1, RAI1, CHRNA3, AGRN, NLGN3, HPS5, GABRB1, MAP9, SLC25A24, MAPK7, H2BC13, CENPE, TFF1, TLN2, PRPSAP2, PHACTR1, MTDH, METTL1, TNF, DYNC1H1, CRYBB1, CASP3, NEUROG1, SRF, CCM2L, GMNN, HYAL2, CDC42EP4, GPR183, USP15, SYT1, CKAP2, BCL10, AMIGO3, DGKQ, SEMA3G, ITPKC, LGR5, MRGPRF, SCN4A, ZC3H8, EPHA3, MMP14, HTR2A, SLC9A1, ZNF385A, FHL1, FCER1A, HSD17B12, USP17L5, TBX1, KCNE5, GRM2, B3GLCT, HSP90AB1, GCLM, GPR119, FZD9, RDH13, CALB1, LRP6, DDB1, KANK1, RPL9, NEK7, CLN3, ASH2L, BECN1, HRC, NADSYN1, TRIM28, GRB2, CALR, EZR, PLOD3, TBXT, PDE2A, CHDH, FOLR1, SFTPD, ATP13A2, ATP4A, OR2L2, DMAP1, ALKBH3, HNF4G, RYR2, ATP6V1B1, HIBADH, FADS6, RET, SCRIB, C16orf89, SRD5A1, HMX2, RBM15, DRD5, FGF4, LYN, STK39, ZNF277, STX1B, ACBD4, ENG, GORASP1, UGT8, OR5K1, CACNA1A, MAP4K5, CPD, FKTN, GLUL, TRIM9, RPS16, RPS3A, B4GALT7, CRISPLD2, UBE2V1, CLIC4, SDCBP, SLC25A5, GJA5, GRM6, GTF2H4, NEUROD1, CREB1, MSTO1, ANTXR1, PDGFB, CHGA, PIK3CG, TAF4, SPHK1, OLIG2, TEX15, H4C5, CDK5, RFX6, KIF5C, ADCY2, MRPL11, SCN2B, MCRS1, PAFAH1B1, DEFA1B, SUPT16H, DEK, NOTCH3, GPC1, NEK5, MRPL43, CAMK2N2, OR52N4, MMP9, DDX4, TUBGCP3, PARP3, POU6F1, TAP2, PLCG1, FEZF2, VCAM1, TRPM7, RPS21, FABP1, SETD2, MAPK3, ANAPC4, KCND1, LCE2D, ACIN1, BMP7, UQCRB, MFAP5, PTAFR, BCL2L11, GNG3, EXOC3L2, IKBKG, KPNA6, CEP89, CLASP1, ARRB2, POLD3, SLC25A22, UBR1, DUSP4, PDE6A, DDOST, PI4KB, B3GALT1, NRK, NDUFB9, SHCBP1, GLMN, IGHMBP2, BRIP1, GADD45A, EFNB3, HK1, CHTOP, ABCC8, DOLK, PLA2G10, LEP, KIFC1, NPLOC4, SOX10, UBD, MEF2A, TGFA, PTK2B, BRCA2, ATP5PD, PPP1R9B, HDAC5, TFDP2, IFI16, NFATC4, RNF139, SHH, PRDM14, ARFGEF1, CDC42EP5, GSTP1, RIMS2, GNLY, SKIL, OR5A1, ITPR3, BAIAP2, MRTFA, DYNLL1, RASIP1, TWF2, ABL2, RECK, TREX2, SLC14A2, FGA, PSME1, CD9, MAPK1, FBN2, FERMT2, P2RX7, MAGT1, CXCL13, BIRC7, ACR, WIPF2, RGS14, CACNA1I, TGFB1, SELL, BIRC2, TBC1D30, PF4, ATP5MF, C2CD5, DMBX1, ASPM, THY1, ELAPOR1, IGFBP3, FAXDC2, LUC7L2, HSPA8, SH2D4A, OGDH, RAB13, DLL4, CEP72, PURA, CBFB, CCL21, GALNT2, EIF4A3, KLHL41, SYT17, GPR149, SLC6A7, LMCD1, MAP2K1, FGF19, SMG1, TRAPPC6A, CDC45, SLC4A5, OR13A1, OTUD3, SYN1, SLC9B1, NDEL1, NDUFA13, NRXN3, G6PC1, MFRP, XBP1, CMPK2, BCAS3, OVOL2, RNF112, TNFAIP3, CXCR4, RPL8, CASQ2, CDKN2D, ANKS4B, NUP93, CRTC3, UQCRC2, MMP8, LILRB4, EPHA7, PTH1R, PRKCZ, PIP5K1A, JAK1, PDHB, GNGT1, SPART, ORC3, TAF1, SNX9, PITX1, CKAP5, NR4A1, HIRA, MAP1S, LRRC47, ZNF384, CER1, HAUS7, SNX2, FKBP1A, CST6, SAFB, BCL2L1, BUB1B, SLC8A3, DNM3, RASGRF1, TAB2, SEC24A, CENPI, DCPS, H2AB1, RASGRF2, WNT4, BBC3, RGS1, CTSB, LPIN2, TACR1, PDPK1, TTN, ATG10, PCDH11X, GLS, MTOR, AHCY, SLU7, ANKFY1, RPS6KA5, PLA2G2A, SRR, VIL1, AIM2, IL15, INPP5K, BLZF1, S100A8, NEFL, ERCC1, CTNNB1, TRPM6, RAB23, CYP26B1, WNT7B, RHOG, HUS1, CD14, PTBP3, COL6A3, MYF6, FGF17, EID2, DPYSL2, CNOT6L, PPARD, UBA52, VEGFA, COG7, SESN2, MUC4, PRKG1, HSD17B4, USP17L2, IMMP2L, CYFIP2, TAF10, DDX31, FCGR3B, CENPF, BMPR2, FOXL1, MDH1, RNF152, CDC42, MRPS9, STEAP3, PTTG1, PCDH18, PFKP, ROBO2, FFAR2, S100A10, ALDOB, ATP2C2, HSPA2, SERPIND1, SETMAR, TTR, CXCR3, RGS2, DYRK4, YOD1, CALY, MAPKAPK5, KIFC2, SDC4, CXCL1, GBP5, DNAJB2, ARSH, GNB3, KCNK9, BLNK, RABGGTA, HMGA2, PLK1, CEMIP, TNC, WFIKKN2, SMC1B, NR2F6, CLU, SERPINA4, BAIAP2L2, F3, IPO11, PKD2L2, LCLAT1, PRKCG, PI4K2A, EGF, SPOPL, SORL1, SMARCE1, ADRB2, ZNF552, CLRN1, TRIO, ILK, FMR1, CEP128, ELL, ATP5MC1, SLC39A10, CHST10, TNFRSF19, PLG, PMEPA1, NGFR, DYRK2, CHST7, DOK2, CDC27, COLQ, PRPF8, SQOR, IFT20, IFNA4, PEX16, BMP2, ADPGK, FZD2, TMEM201, HYAL3, F2R, MAGOH, MICU1, GREM1, SMPD1, ZNF516, DYNC1I2, SLAMF6, SCAP, SYT7, ENDOU, VPS4A, RHOC, LTF, LDHA, XPO1, ELOVL5, TCF7L2, JUN, ACAD11, MPST, NRXN2, CPSF6, SEMA4F, NEK6, NSD2, SEC24B, CHAC2, CLP1, SPP1, IQGAP3, RPS4X, RPS6KA2, DNMT3B, SGSM3, KCNE1, BRCA1, DUSP6, EBF3, RDX, UBE2D3, KCNMA1, PTCD2, P2RY2, ACTA2, TKFC, OR6C3, PPIL1, MRPS31, DSCAM, TFAP4, TBX4, IRAK4
Column: pone.0200003.s006.txt--Unnamed_157

Paper: PMC6049916 (part 55 of 145)
